Source: Rummagene, which extracts columns of genes from supplementary tables. Genes are given as human symbols even where the study used another organism, and not in the table's order.

Genes (7): FADD, HSPA4, POLA1, PRIM2, PTPRM, STAT3, STUB1
Column: 12276_2023_Article_974.nxml--Gene_symbols; 12276_2023_Article_974.pdf-0-Gene_symbols
Caption: DDIAS executes a variety of cellular tasks with its different binding partners (Table **1**)  Proteins interacting with DDIASDNA polymerase αPrimaseCHIPHSP70FADDSTAT3PTPRM

Genes (5): FADD, HSPA1A, PTPRM, STAT3, STUB1
Column: 12276_2023_Article_974.nxml--Protein_ID; 12276_2023_Article_974.pdf-0-Protein_ID
Caption: DDIAS executes a variety of cellular tasks with its different binding partners (Table **1**)  Proteins interacting with DDIASDNA polymerase αPrimaseCHIPHSP70FADDSTAT3PTPRM

Paper: PMC10238375
